Paper: PMC11351560
Gene lists read by software from the paper's tables and supplementary files (Rummagene). Names were converted to human gene symbols, whatever the organism studied; row order is not kept.

Column: biomedicines-12-01742.nxml-Table_2-GENE
Genes (25): AKR1C2, AKR1C4, AMHR2, ANOS1, AR, ATRX, BMP15, CHD7, CYB5A, CYP11A1, CYP11B1, CYP17A1, CYP19A1, DHH, DMRT1, DMRT2, FGF8, FGFR1, FGFR2, FSHB, FSHR, GATA4, GNRH1, GNRHR, HESX1

Column: biomedicines-12-01742.nxml-Table_2-GENE_1
Genes (25): HSD17B3, HSD17B4, HSD3B2, INSL3, LEP, LHCGR, MAMLD1, MAP3K1, NR0B1, NR3C1, NR5A1, POR, PROK2, PROKR2, PROP1, RSPO1, RXFP2, SOX9, SRD5A2, SRY, STAR, TAC3, WDR11, WT1, ZFPM2
